Paper: PMC9964599
Source: Rummagene, which extracts columns of genes from supplementary tables. Genes are given as human symbols even where the study used another organism, and not in the table's order.

Column: ijms-24-03135.nxml--UniProt_Name
Caption: allowed us to highlight a total of 9 biological targets with significant correlation (see **Table 1**)  Targets identified from the analyses performed in the CHEMBL dataset, whose inhibitory activity data correlate with the activity on PC cells. The table reports only targets whose lower confidence interval of Spearman’s Rho (ρs) resulted as equal or higher than 0.4 (ρs ≥ 0.4, p-value < 0.001)KIF11HS90AHDAC4TOP1MTORHDAC1PK3CGCAC1GCDK1
Genes (6): CDK1, HDAC1, HDAC4, KIF11, MTOR, TOP1
